Source: Rummagene, which extracts columns of genes from supplementary tables. Genes are given as human symbols even where the study used another organism, and not in the table's order.

Genes (37): SIPA1L2 ARAP3 GRK5 DOCK6 TP53I11 SCARF1 OLFML2A BCL6B GIPC3 PLVAP FLT4 ADGRA2 THSD1 FLI1 PCDH12 CSPG4 FMNL3 SH2D3C MCAM CDH5 PECAM1 CD93 AFAP1L2 PLXND1 GPR4 NOTCH4 PPM1F LDLRAD2 CLEC14A NOTCH3 ECSCR DIPK2B GJC1 C3orf70 NOVA2 SPRY4 JAG2
Column: mmc4.pdf-0-Unnamed_0; mmc1.xlsx-Sheet1-Supplementary_Table_1_Correlation_and_coefficient_of_37_key_genes_with_patient_survival_through_Cox_regression
Caption: S1C

Genes (34): TP53I11 CDH5 PECAM1 ADGRA2 GPR4 BCL6B SPRY4 ARAP3 C3orf70 CD93 THSD1 NOVA2 CLEC14A PLXND1 SH2D3C NOTCH4 PLVAP FLT4 DOCK6 SCARF1 PPM1F JAG2 FMNL3 CSPG4 OLFML2A SIPA1L2 GRK5 PCDH12 DIPK2B LDLRAD2 FLI1 ECSCR GIPC3 MCAM
Column: mmc4.pdf-0-Unnamed_2
Caption: S1C

Paper: PMC9719011
